Paper: PMC12366657
Gene lists read by software from the paper's tables and supplementary files (Rummagene). Names were converted to human gene symbols, whatever the organism studied; row order is not kept.

Column: mmc1.pdf-1-Gene_Symbol; mmc7.pdf-18-Gene_Symbol
Genes (25): H1-0, SCD, HSD17B14, NDRG1, IQGAP2, PHYH, KLK2, ADRM1, NKX3-1, APPBP2, MAF, ADAMTS1, CPD, INPP4B, KLF4, SGK1, DNAJB9, KLK3, AZGP1, SLC26A2, SELENOP, B2M, TMPRSS2, SLC38A2, STEAP4

Column: mmc1.pdf-1-Gene_Symbol_1; mmc7.pdf-18-Gene_Symbol_1
Genes (25): TNFAIP8, AKAP12, PMEPA1, PLPP1, FKBP5, MYL12A, RAB4A, ZBTB10, DBI, ID2, PIAS1, VAPA, SRP19, ACSL3, SAT1, TSC22D1, UGDH, GUCY1A1, ABCC4, DHCR24, LIFR, RBM10, IDI1, LMAN1, PGM3

Column: mmc2.xlsx-Table_S1-Table_S1_Changes_in_gene_expression_of_epigenetic_regulators_related_to_Figure_2
Genes (144): DNMT3B, KDM5C, ZMYND11, TRIM33, ATAD2, BRD1, KMT2C, HDAC1, SETD1B, KAT7, DNMT3L, CBX3, CBX2, NCOA3, CHD4, ARID4A, NSD1, GTF3C4, SMARCC1, SIRT6, SMARCA2, SIRT7, BRWD3, KMT5A, MBD1, KAT6B, KAT2B, TET2, KDM5D, TAF1L, MSL3, CBX6, MBD4, KDM6A, TAF1, KDM6B, KDM2A, CDYL, SIRT1, KDM2B, SIRT3, MECP2, KDM1B, KDM1A, KDM7A, KDM3A, BAZ2A, KDM4A, SP140, SETD7, KDM8, HDAC9, TET1, HAT1, SETDB2, BRD4, SMARCA4, CBX7, MBD6, CHD1, BAZ1A, KAT8, KMT2B, CBX5, CBX1, SIRT4, KAT2A, KDM4B, HDAC3, BRPF3, BAZ2B, HDAC7, BRD3, SMARCC2, MBD3, SETD1A, CREBBP, BRWD1, BRPF1, KAT6A, MBD2, CHD3, CLOCK, DNMT3A, KMT2A, HDAC6, KDM4D, KMT5C, SIRT2, CHD2, KDM4C, EHMT1, HDAC10, EZH2, KMT5B, MORF4L1, PRDM2, SETDB1, CBX8, LASP1, PHF2, HDAC4, EP300, SP100, SMYD2, KMT2D, CECR2, SUV39H1, BAZ1B, BRD7, SIRT5, KDM5B, CBX4, KAT5, PHF8, DOT1L, SETD2, HDAC2, KMT2E, NCOA1, SUV39H2, MBD5, CHD5, TET3, HDAC5, SMYD1, EHMT2, KDM3B, HDAC8, SP110, BRDT, SMYD3, BPTF, BRD2, TRIM24, ASH1L, NCOA2, MPHOSPH8, BRD9, PBRM1, EZH1, DNMT1, ELP3, KDM5A

Column: mmc2.xlsx-Table_S1-Unnamed_5
Genes (33): CBX7, EZH2, HDAC5, SETDB2, KDM6A, CBX8, CBX5, CBX6, NCOA2, KDM7A, CECR2, SETD7, SMYD3, KDM3A, LASP1, SP110, KMT5C, SIRT4, KDM1B, MSL3, KDM1A, SUV39H1, TET1, HDAC7, DNMT3B, KDM5B, DNMT1, EZH1, KDM4A, ELP3, CBX2, KDM5D, KDM4B
